Gene lists read by software from the paper's tables and supplementary files (Rummagene). Names were converted to human gene symbols, whatever the organism studied; row order is not kept.

Genes (41): AAK1, ABCC5, ABI3BP, ADAMTS4, ADAMTS6, ADAMTS9, ADCY9, ADIPOR2, AEBP1, AGPAT4, AGRN, AHNAK, AKAP13, ALCAM, ANKRD17, ANKRD52, ANO2, ANPEP, AOC2, APC, ARHGAP31, ARHGEF12, ARRDC2, ART4, ASH1L, ATP13A2, ATP1A1, ATP1B1, ATP2A3, ATP2B4, ATP2C1, ATP6V0E1, BAZ2A, BCL9L, BIRC6, C2CD2, CACNA2D1, CALU, CAMTA2, CAPN15, GCNA
Column: thnov08p3007s4.xlsx-Sheet1-Table_S6_Upregulated_genes_293_genes_in_total_by_EZH2_depletion_and_laminar_flow_treatment
Caption: Table S7  Click here for additional data file

Genes (41): CAPRIN2, CARD11, CBR1, CCND3, CD81, CDC42BPB, CDH13, CDK6, CEP350, CKB, COASY, CPEB4, CPNE8, CREBBP, CRYBG3, DCP2, DGKH, DNAJA4, DNAJC3, DNHD1, DOCK6, DUSP7, EDEM3, EHBP1L1, ESYT2, EXOC3L1, EYA3, FAM222B, FBLN2, FBN1, FGFR3, FKBP4, FLNC, FLT1, FN1, FOXK1, FRYL, FURIN, GAN, GAPVD1, TASOR2
Column: thnov08p3007s4.xlsx-Sheet1-Unnamed_2
Caption: Table S7  Click here for additional data file

Genes (41): BLTP1, GBF1, GDI1, GFPT2, GIT1, GNPTAB, GOLGA3, GOLGA4, GPR4, GPRC5A, GPX3, GRB14, GTF3C1, HECTD1, HECTD4, HECW2, HELZ, HERC3, HIPK2, HMOX1, HSP90AA1, HSPB1, HYAL1, IER3, IGFBP5, INF2, INPPL1, IQCE, IQCN, ITGA2, ITGA3, ITGA5, ITGB4, ITPR2, ITPR3, ITPRIP, JAG1, JMJD6, KANK2, KLC1, RESF1
Column: thnov08p3007s4.xlsx-Sheet1-Unnamed_3
Caption: Table S7  Click here for additional data file

Genes (40): KLF4, KMT2B, KMT2C, KPNA6, KTN1, LARP4, LDLR, LIMS2, LMO7, LPP, LRP6, LTBP1, LUZP1, LYST, MADD, MALL, MAMLD1, MAP1B, MAP3K6, MAPK13, MCL1, MCOLN1, MED13, MEF2A, MFSD12, MGA, MICAL3, MIER2, MINK1, MLEC, MLKL, MLX, MPDZ, MRC2, MTF1, MTMR2, MTOR, MYCBP2, MYO15B, NBEAL1
Column: thnov08p3007s4.xlsx-Sheet1-Unnamed_4
Caption: Table S7  Click here for additional data file

Genes (41): NCKAP1, NCOA3, NCOA7, NDRG4, NF1, NFAT5, NFKBIZ, NGRN, NKTR, NOVA2, NPEPPS, NQO1, NSD1, NUFIP2, OSMR, PALLD, PANK2, PCDHGA12, PCNX3, PCSK7, PDE2A, PDE4A, PDIA6, PEAK1, PER1, PHIP, PI4KA, PIEZO1, PITPNM1, PITPNM2, PKD1, PLA2G15, PLAT, PLEC, PLEKHB2, PLXNA1, PLXNB2, PMP22, PODXL, POGK, POLR2A
Column: thnov08p3007s4.xlsx-Sheet1-Unnamed_5
Caption: Table S7  Click here for additional data file

Genes (39): PPFIBP1, PPP1R13L, PROSER2, PTGS2, QRICH2, RALGAPA2, RAPH1, RASGRF2, RB1CC1, RECK, RIF1, SDC1, SEL1L, SEL1L3, SELPLG, SEMA4B, SERPINE2, SERPINH1, SESN3, SETD1B, SHC1, SHE, SLC12A4, SLC31A1, SLC38A2, SLC39A6, SLC40A1, SLCO2A1, SLCO4A1, SLK, SMAD7, SMG1, SPATA18, SPEN, SPTBN1, SREBF2, SRRM2, ST6GALNAC6, STARD8
Column: thnov08p3007s4.xlsx-Sheet1-Unnamed_6
Caption: Table S7  Click here for additional data file

Genes (40): STAT3, STIM2, STT3B, SUN2, SUSD1, SYNE1, SYNE3, SYNJ1, TADA2B, TANC2, TIPARP, TLR4, TMBIM1, TMEM131, TMTC1, TMTC3, TNFRSF10A, TNFSF15, TNS1, TRIP12, TRRAP, TSC22D3, TYRO3, UBN1, UBR1, UBR4, UGGT1, UNC13D, USP24, USP34, UTRN, VPS13D, WDR55, WNK1, ZBTB4, ZC3HAV1, ZDHHC11, ZFYVE26, ZHX1, ZMIZ1
Column: thnov08p3007s4.xlsx-Sheet1-Unnamed_7
Caption: Table S7  Click here for additional data file

Genes (6): ZNF106, ZNF385A, ZNF652, ZNF800, ZNFX1, ZZEF1
Column: thnov08p3007s4.xlsx-Sheet1-Unnamed_8
Caption: Table S7  Click here for additional data file

Paper: PMC5996356
